Paper: PMC5706670
Gene lists read by software from the paper's tables and supplementary files (Rummagene). Names were converted to human gene symbols, whatever the organism studied; row order is not kept.

Column: pone.0188510.s002.docx-0-Gene; pone.0188510.s001.docx-0-Gene
Caption: with an r2 of 0.88. A full list of the genes is provided in **S2 Table**  List of SNPs observed in the H1650 cells sequenced.Genes are listed in the same order as per the axis in Fig 5 when read from left to right.(DOCX)  Click here for additional data file
Genes (74): ABCG8 ADAMTS12 ADAMTSL2 ALDH1L1 ANLN ASH1L BRIX1 C1R CACNA1B CARMIL2 CASP4 CDK11A CRLS1 CWF19L2 CYP2R1 DBNL DEK DENND2B DENND4A DIDO1 DIPK1B DSN1 ECHDC3 EEF2KMT EFHD1 EIF4G1 ELMO3 ERG ERICH5 FBXW10 FKBP9 GCAT GLUD1 GSDME HGSNAT HLA-C IFRD1 INTS10 KCTD21 KHDC4 KHDRBS3 KIAA1614 KRT86 LAMC1 MFN2 MFSD2A MMD MTHFS MYO9B NELFB NIPBL NPIPB3 OMG OXSM PCNT PGM5 PIK3C2A POLQ RAPH1 RPIA SBDS SFPQ SMARCA2 SRRM1 TACC1 TCTN3 TMEM63B TOR1AIP2 ZC3H7B ZFP64 ZNF254 ZNF543 ZNF562 ZNF724

Column: pone.0188510.s003.docx-0-Gene
Caption: spiked into the blood sample. A full list of the genes is provided in **S3 Table**  List of SNPs observed in the H1650 and H1975 cells sequenced.Genes are listed in the same order as per the axis in Fig 7 when read from left to right.(DOCX)  Click here for additional data file
Genes (68): ANLN APOBEC3B BRIX1 CASP4 CCDC50 CD82 CDK11A COX10 CRLS1 CTNNA1 CTTN DBNL DCPS DEK DIDO1 DSN1 EDEM2 EEF2KMT EIF3G EIF4G1 ELMO3 EPCAM ERICH5 FHL2 FIRRM FKBP9 GBA1 GLMN GLUD1 GSTM3 GUK1 HLA-C IFRD1 IGF2BP3 INTS10 LEO1 LONP2 MFN2 MMD MRPS5 MTHFS NEDD1 NTPCR OXSM PDXDC1 PIGV PIGX POLR2B POLR2E PSMD1 PSMD7 RAP1GDS1 RPIA SBDS SERINC3 SFPQ SIKE1 SKA3 STK4 STN1 TCTN3 TNNT1 TOR1AIP2 UBR1 VOPP1 XAB2 ZNF562 ZNF737
